Paper: PMC7851345 (part 2 of 2)
Source: Rummagene, which extracts columns of genes from supplementary tables. Genes are given as human symbols even where the study used another organism, and not in the table's order.

Column: mmc2.xlsx-GSE22597-Gene; mmc2.xlsx-Sheet4-Unnamed_2
Genes (1589): PWWP3A, SPRED2, CYP4A22, PLA2G6, RHBDD3, RPL22, EHBP1L1, PNP, MAP2K5, FXYD1, CGA, PCDHGA5, ITGA4, AKR1C3, MCF2, ATP11A, RHOT2, HR, PRDM12, KCNJ6, SLCO4C1, ECHDC1, CAPN2, C1orf159, PDE7B, IL21R, C3orf52, MARK3, SLC2A1, RPL4, GSTT2, RPS3A, LMNB1, RPS17, GTF2E2, ZNF710, TMUB2, YWHAZ, RPL35, CSPG4, TREX2, RPL12, C3AR1, RRAGD, MED9, CIAO3, RAP2B, BTD, ZNF571, PCDHGB1, MACROH2A2, FAM86B1, GSG1, AKR1C1, ABCC5, HSPA4, TUBA4A, TRIM33, TNFAIP8, CYP3A5, ATXN10, SREK1, CD86, FAF2, SLC19A2, PRKAA1, MBD2, CCDC198, S100A10, PTGES2, NCK2, BACE2, RASGRF1, DACH1, GBF1, HMOX2, BRAP, CXCL8, PADI4, PCIF1, H2AC14, HOXB13, ADAM28, FASN, ACTB, ERBB4, PCDHGB5, LAPTM5, C1QA, EPM2AIP1, ALG11, ARFGEF2, GNG5, TFPI, ZNF764, HDAC11, FAM131A, PDK2, ATG4A, RTRAF, CCDC51, MSX2, CMPK1, ARHGAP11A, POU6F1, TFF2, GRSF1, TMX4, CTNND2, OXTR, PER1, CHCHD3, PTP4A3, TBCD, NLGN3, CSHL1, EHMT1, COL9A2, LMF1, TRRAP, TOP2A, CAPRIN2, UGP2, EIF3E, RBMX2, ZHX3, KATNBL1, CNOT3, KCNS3, API5, RNASET2, ZNF771, PCDHGA3, DHX57, SLC2A5, SAXO6, OLFM4, SLC43A3, CLTA, SFI1, SRCAP, IQCK, PAQR5, DUT, RIOX2, ARHGEF17, SP100, GIMAP6, PNPLA4, EIF3D, RHOQ, ABCB7, TNFRSF10B, ADPRM, NCDN, EPS15L1, DLGAP4, RAD50, CD14, DHX29, HSD17B7, SSH3, ATP8A1, RPS16, TGFBRAP1, VPS13A, ELK3, RALGAPB, ELOA, AIMP1, GRINA, CLCN4, ARVCF, SPTBN1, GABPB1, PFN1, ZNF446, ADIPOR2, GABRR1, SSX2, ACSL6, LARGE1, BRD8, MMP14, FRZB, SHMT1, ASMTL, TFE3, KLHL24, DESI2, FBRS, HSF4, RAB3A, PLA2G5, SOS1, FRY, CLCN7, IDS, CD79A, FOXN3, RND3, SSX4B, SPR, MORF4L1, SEMA6B, SLC27A3, HLTF, LMAN2L, CORO7-PAM16, NFIB, RPL31, APOBEC3G, ZNF480, ZNF174, ORC6, PDGFB, HSPA6, RGL1, CTH, SETD2, ZNRD2, NECAP2, LXN, PTPRCAP, AHSP, EML4, HOXC10, ATP1B1, MAN1A2, RTN2, CERS6, PHACTR2, HMMR, RNF43, NAA60, RPL17, SIM2, BMP15, REEP1, ELMO2, EHBP1, NPIPB4, PRAMEF12, INTS3, GOSR1, MYL12B, SLC7A6, CPSF7, ZMIZ2, SEPTIN11, STX17, IFI16, SULT1A3, IL1RAPL1, ENPEP, GTSE1, NUSAP1, ATP8B1, CCZ1, TGM2, IGF1R, AMY2B, POLR1C, CSF1, IVD, PCSK6, NMT2, CCL21, RPL29, ADH1B, CSH1, FABP7, EDN1, DBF4, GIMAP1-GIMAP5, CRH, SEPTIN6, AMY1A, FOXO3B, INO80D, EIF3B, SLC44A1, MORF4L2, MBD3, ROGDI, GLMN, ARK2N, WDR77, JPT2, APMAP, IRF8, SLC22A5, TLR7, PLEKHA5, DEXI, DEPDC1, SFTPC, CLGN, HOXC6, ST6GAL1, NGDN, IRX5, RASA2, GRM1, CD163, TSPAN3, TMT1A, DNPEP, OXA1L, RWDD3, USP34, CEP70, SLC67A2, CTBP2, TOLLIP, SAMSN1, TBC1D9B, PEX14, CHRNG, ZFP64, SEC11A, FAM149B1, CALB2, BUB3, SPRY2, DEK, ZC3H7B, TRIP6, SYNGR1, KDM5B, DEGS1, RNF40, PABPC1, KIF3A, MAGEA9, GNG5B, FAM13A, ABCA3, UQCRH, RABGAP1L, VDAC3, CTNNBL1, DEPP1, CD82, KIR3DL1, SEC23IP, CYP4F2, RPEL1, NOX5, MRPS15, EEF2KMT, FXYD2, NSG2, TINF2, HLA-DRB1, DYNC2H1, OSBPL9, HSPA1A, ANKHD1, RPS7, ESR1, TMEM63A, PGF, RPS12, TNFSF13, RPL11, ATP6V0A4, CD44, RPL17-C18orf32, GOLGB1, GABARAP, LY86, APBB2, PLGRKT, SLC35E1, GIMAP4, SV2A, NAB1, FGA, DMC1, STX7, FLII, SLC12A7, PRC1, CREM, PTGDS, ENO1, CLK4, PPP1R1A, EPB41L3, KIF22, BORA, ZNF117, FJX1, RPL37, RAD23B, FOXO3, NFYC, MAU2, GNAL, GDNF, TBX6, SULT1A2, TRIM5, LRRC1, TNFRSF11A, SCAF4, CES3, BAZ1A, RHD, SH3GLB1, SYNRG, PRMT2, PPFIBP1, KAT2A, HERC4, NAGK, MXD3, CD38, HAUS7, DCPH1, LAMC2, HSPA1L, ACVRL1, FECH, GRM4, MMP10, APOA1, USPL1, CSGALNACT1, DNAJB4, DRAM1, TUBA3C, SAT1, MACIR, ITGB4, ZNF688, CRELD1, EFHC1, DECR2, MUC3A, FKBP4, BMP2, UBE2D4, TRAPPC6A, CRISP1, MBNL2, ZNF236, PIGF, ZSCAN31, WSB1, APBB1, CYP2B6, HMGXB3, KDM4B, DCUN1D4, ARHGEF7, S100A6, RPL6, PHACTR4, SLC12A1, DIDO1, XAGE1B, RPL7, KIF26B, MMP3, YBX1, ZNF549, SSX4, ASMT, POLR1E, UGT2B17, NAV2, ENOSF1, RPS23, MIIP, LIMCH1, RGS1, RPL30, CD69, RPS20, PIK3R4, GRK4, PDK4, PCDHGA7, GPR50, CHAF1A, HLA-DPA1, TBC1D13, DEFB1, PIDD1, SNTA1, C5orf15, GSTT2B, ABCB4, MMRN1, MON2, SOX11, NPIPA1, HOXA11, HDGFL3, HOXA3, RHBDF1, COL11A1, AOX1, POMGNT1, PCDHGA8, PGK1, TOMM7, POLR2B, EPHA2, RCN3, FXR1, RFXAP, EPOR, SRP72, MAPT, COL1A1, ATP5MC2, TEX11, CNGB1, ZBTB43, PLSCR3, H2BC14, NRCAM, PDE4DIP, PCNX4, NPIPB12, PRDX2, CYFIP1, ABHD8, KAT6B, CXCL2, FICD, TCTA, MMP23B, CIT, ZNF500, MSH3, NPIPB15, YIPF2, PSMD13, PCDHGB7, KCNA5, SMAD1, FXYD6-FXYD2, KRT10, SYNJ2BP, FASTK, RHCE, MYRIP, CEP350, HSD17B11, MAPK8IP1, PPME1, HLA-DQB1, DZIP3, NOP53, MCUB, GLYR1, GTF2H1, TNPO3, DLX4, METRN, CYP2C8, SIRPB1, NT5C2, ELP3, PFKFB1, RBKS, LRRC2, UBN1, CAND1, ANKHD1-EIF4EBP3, THRA, NPIPB2, SARDH, VAV1, GALNS, PCDHGC3, WASHC4, ATP6V0E2, BRME1, ECH1, NUTF2, MBOAT2, PCDHGA6, CSNK1D, EXOC2, SEMA3F, FCGR2B, THBD, HIRA, PCYOX1L, HNMT, IL18, RPL18, CHMP1B, PCDHGB3, COX4I1, NME3, GUCY2F, NEUROG3, PPP2R3B, SPC25, SDC4, SELENBP1, COG5, SDF2, DEFA6, TMEM134, AMBP, AIDA, HIPK3, MYL12A, PRR11, FBXO2, LIMK1, KCTD13, CCND3, LDLRAD4, SNX19, COPS7A, SVIL, PCDHGA10, USO1, CDK5RAP1, AFF2, HAUS5, DMP1, HEY1, GPNMB, CD58, ACADSB, NINL, DCTD, IFNGR1, PKM, TPBG, YTHDC2, HCFC1R1, LAIR1, RPL38, SLC16A8, AAR2, CAPZB, C1QBP, CTAG1A, MAP3K5, TAOK2, MAFB, DOCK10, GDI1, RAB11FIP3, BNIP1, DCAF16, POLDIP3, POLG2, BMERB1, MLF1, SEL1L3, DISC1, MOCS3, FAM234B, PTPRD, BGN, RPL27A, RPN2, OVOL2, BRD3, NPIPB3, KLK5, GSN, UBE3A, AOPEP, TRIB2, TUBB1, RANGRF, OPN3, DSTYK, DOCK2, RNF19A, GTF2B, MED28, PCDH1, MTF2, ZNF451, PPP1R13B, RNPS1, USP9X, FHL5, ATP1A1, AVPR2, SOX30, ODC1, PDE9A, ETAA1, STARD8, RRAGB, FUT3, DPY30, EIF3G, OGG1, SGCB, ZNF669, SPINK4, WNK1, ASB9, RMND5B, RMI1, TLCD4-RWDD3, KLK7, POLG, CLXN, DDX28, CTAG1B, TRIM22, PLAC1, NPAS3, PTGER4, CEPT1, AKIP1, BOLA1, HLA-DQA1, ADCK2, CCR5, GAPVD1, UPP1, TADA2A, BRWD1, CEL, TOR1A, SLC4A8, SMIM8, GPC1, PRX, AMY1B, IL22RA1, CASP4, HSPA1B, CCL19, DMPK, PCDHGC4, NR1D1, IVNS1ABP, G0S2, ATN1, SIRT4, USP6NL, ANXA8L1, RPL15, CSNK1G1, TRIM44, PSMA2, SMG7, ARHGAP33, FAAP20, BBC3, PLIN2, PRRC2A, SFTPA2, NDC1, RDH16, CLTC, TIMM17B, TCP11L1, RPLP2, PKLR, TMEM260, RASA3, INSM1, CORO1C, OPRL1, IQGAP1, HSD17B12, DAZ3, IFT56, SLC22A4, CBX8, FAM86B2, MICAL3, FCAR, ABCE1, SNAI2, QKI, LYVE1, CX3CL1, RPS13, STX8, FPGT, THOC2, CHRNA4, DSN1, RPL3, RPL13A, ERMAP, DDX11, MYT1, CYP4A11, TAF4, KLF10, CSTB, SUMO2, ABI2, CD180, LARS1, RPS6, MMP11, COL8A2, FNDC8, FN1, TARS1, CTAG2, TRAPPC9, POLR1B, TRAF6, BRMS1, NPIPB13, EGFR, SLC12A4, DDX3X, TENM3, FLRT2, RPS2, DYNC2I1, EIF3M, AFF3, ASGR2, ARHGAP32, CYBA, PRR4, LIMS1, LDHB, FBL, FLNB, CAMTA2, INHBA, P3H1, HEXA, OGFR, FKBP6, SERTAD3, PRKAR2A, DNAJC22, ATP6V1F, NPIPA9, DUSP14, CLIC2, TMED5, P4HTM, G3BP2, MCM5, KLHL20, PAX6, PRDM4, TTC12, WIZ, RAE1, EEF1B2, CENPF, NPIPB5, EFR3A, EFCAB11, ETHE1, DDX51, SYPL1, TASOR, PTPRG, WNT4, MAPK8IP3, RPL5, RPL14, PAK6, STOML1, CEP68, ACTN1, CDK5R1, AGXT, HOXC11, RPS5, TRIM36, PAFAH1B1, GULP1, ACOX1, SORT1, EIF3F, ETS2, NCK1, DNASE2, COCH, NMD3, SEC23B, ZNF473, TMX2, CALR, DIP2A, TAF7, CADM1, SLC25A22, LY6E, BBS4, RPF1, AKR1C2, CDC23, NECTIN2, MYO1A, HEY2, NCOR2, GPR22, PRPF40A, ATXN1, LRRC8B, MYH14, RGR, SHMT2, SAP30BP, CELSR3, BRD4, SULT1A4, SUZ12, STEAP1B, ADRA1A, JAG2, TAX1BP3, NCAN, RAB1B, ASAP2, MYCL, BRAF, MYH10, TRIM6-TRIM34, PTTG1, EXOC7, TIMM10B, MYO5C, HECA, RPL23, CLN5, LMF2, ZMYM2, LIMS4, CYP4F3, KRTAP5-9, TYRP1, DUSP6, RET, CD5, CCIN, HOXC4, NPC2, UCHL3, BMP4, RIT2, FAM89B, SLC2A11, MAGEC1, ADI1, NIPA2, PDIA4, FKBP1B, TLR5, DALRD3, THOP1, CDC25C, PDE4D, CDH18, ABCG4, SNRNP25, VPS51, IDUA, MAF, MRC2, TKT, MAFF, LSG1, SERPINB9, POLA1, PGM3, ARNT2, CYP19A1, RPL36A-HNRNPH2, CCL2, EGR4, GEMIN8, HAUS2, CIBAR1, KNOP1, CENPO, KLK2, CRYGB, SPSB3, TRAF5, PIERCE1, TMEM97, HNRNPU, NCAPH2, SLC1A3, TCF3, HOXD13, TMEM156, FNTA, CELSR1, SEMA4A, HLA-DRA, SIVA1, PAM16, TCAF1, PABPC4, GIT1, ZNF444, ZFP36L2, KCNJ3, FBN2, SEPTIN4, HIC2, EIF3K, JCHAIN, CNPY4, FRS3, RAB3GAP1, RPS11, MAPK8IP2, BANK1, SETMAR, SAR1B, TSPAN9, RPL34, PCDHGA2, RACK1, MED16, AMY1C, COL5A3, NPEPL1, KATNIP, CPVL, SSTR2, TMEM39B, PDE4A, NPIPB11, ABCA2, LRP6, USP13, RUNX1, HTR2A, TNC, PIP5K1A, GIN1, XYLT2, IL20RB, SIGLEC7, SGCA, SLC12A5, SLC34A2, HLA-DRB5, BCL10, PGLYRP1, ZNF253, UTP14C, NPIPA2, NCOR1, RPS19, RYR3, DCAF10, PCDHGC5, ARHGAP26, CDKN1C, CHRDL1, PSD3, CSNK1A1, GNGT1, SLC3A2, AMHR2, SMC2, TMSB4X, DMXL2, COL2A1, NOP56, SLC25A31, ICAM4, MAP3K1, GRK1, MAML1, MAGIX, WARS2, MMP16, IQSEC1, CDC14B, GLP1R, AK4, CORO1B, CYP2A6, KDM5C, MASP1, RBBP7, CYP3A4, TSPAN6, USP21, ZZEF1, AP3B1, BLNK, RNF38, NPIPA7, DNAI1, ATRNL1, XAGE1A, PPFIA1, ACSL3, FHL1, POSTN, KDM3B, HADHA, H2AJ, RARA, SMARCA1, BCORL1, AICDA, SRGAP3, TELO2, MPC2, ANXA9, OTUB2, RTCA, ZER1, ATG2B, MTO1, IL10RA, IL4, SUPT6H, NALF2, RUSF1, RPL35A, CA12, APOBEC3F, ISOC1, PATZ1, FPR3, ZNF839, KMT5B, BBS1, SPTB, GCH1, HARS2, NOTCH3, FZR1, MTAP, ISG20, KHDC1L, RFC2, FGFR1, ALDH6A1, B4GALT4, CHST11, CCN4, MTNR1B, SGK1, ADAMTS2, SFSWAP, SCIN, SLC25A30, PCDHGB2, ETNK1, RHBDL1, FERMT2, GATAD1, IDE, RNF8, SF1, SRSF7, DNAJB12, ABCC3, RAMP1, RAB6B, TMSB15A, RXYLT1, PARVB, ZNF345, YJU2, KDM5A, HSPA9, OLFM1, SYK, DBT, PALMD, EIF4B, SEC24D, PHF10, CXCR5, ZNF768, CSAD, PDLIM5, ART1, MRPL34, RAB4A, ZNF160, PPP1R16B, TEAD3, NACA, RPL7A, PHTF1, MAP9, ODF1, FARS2, SCNN1A, RETREG1, TMEM165, USP7, CES1, DCAF15, BBLN, EPB41L1, TNFSF12-TNFSF13, EEF1G, IFT122, APPBP2, NECAB3, DGKH, SRSF1, RPS8, NGB, LECT2, FBXO5, SLC38A2, UBFD1, CYP2W1, CDH20, OLIG2, ATOX1, CXCR4, ARHGEF11, NPIPA5, TRO, IFT38, ELAPOR1, ZKSCAN1, DNAJC4, AMY2A, CENPC, MYCN, ERC1, MEF2C, RRAS2, PTH2R, ARL4C, MAN1B1, SSX3, PIGT, LMCD1, USP32, TUBB, NF1, UNC119, MAGEA9B, CASP1, DGLUCY, CCNB1IP1, EIF2B5, RBM34, RXRB, LIM2, MYBPC2, SCN10A, LRRC14, ALDH1A3, MYO6, FSTL4, RPS6KA2, TIMM50, GOLGA2, B4GALT7, ALX3, HGD, LEPROTL1, DHX35, DCAF6, TRPV6, HSPB8, CHD4, PLPP3, GPR107, CABIN1, ARID4B, ING1, CES2, UBR7, ANO3, MSMB, PCDHGA12, KDM6A, KLK10, MRTFB, SPAG5, ALAD, CCNF, ADCY9, LPXN, MLEC, TMCO6, ASPN, SLC61A1, FBXL7, SPTLC2, HMOX1, CDC50B, AQP3, RPE, DHRS4L2, BCAM, VPS8, DAZ1, PSMD8, FDX1, RALBP1, SHROOM2, CCZ1B, EFR3B, CREB1, PCDHGA4, GTF3C1, VCPIP1, PTPA, TIAM1, TRIM34, ZBED5, FH, PTPN11, DHRS4, UQCRHL, GAS2L1, SEPTIN8, MAN2B1, WRNIP1, TNFRSF21, MAPK7, KIF5C, EIF4A1, NBEAL1, FYN, SCRN3, EP400, LRRN3, MAPRE2, IMPA2, BLTP2, HOMER3, BRD2, BLTP1, RUSC1, PXDC1, MTCH2, GRIK1, RPL36, PCDHGB4, PLSCR1, DNM1, ICA1, FRAS1, PGD, SSX2B, LHX2, RABGGTB, KIR2DL4, H2BC21, MRPS12, XPC, CBR1, NSD3, POU2AF1, NPIPA3, SWAP70, EHD1, NPIPA8, EMSY, DIP2C, HPCAL4, NPIPB6, KAT8, PCDHGB6, LIF, GPR161, EDNRB, SARS1, ZNF277, SINHCAF, PDE4C, MAG, SPAG8, PCDH11X, RPL28, NFIC, USP5, RGCC, HSF2, ZNF585B, ZMYND11, MLNR, SLC24A3, IL1RAP, DOCK9, CRISP3, GSDMD, ABLIM1, FOXD1, CEND1, BIRC5, ARID3A, RAB11FIP5, FAM53B, DCK, MFSD2B, BTN2A2, CCDC33, AMH, USP11, GNG13, POU2F2, CYP26A1, DAZ4, PLEKHO1, SYN1, SIX1, ETV7, RGS11, PKP4, DCLRE1C, PCDH11Y, BAIAP3, DTL, TESMIN, DKK1, ELOVL2, UBXN1, PTPN22, SUCLG1, DAB2, PAK4, LPO, BRD1, SH3GL2, PCDHGA1, BAZ1B, HMGCR, ALMS1, LARS2, GMIP, SERPINB8, FTL, PAK2, PLAGL1, NEURL1, CAMKK2, LILRB1, NLK, RSAD2, S100A5, RPS27A, SZRD1, TNK2, CCNO, DZANK1, SEC31A, GIMAP5, NUP210, NGFR, MRNIP, IQSEC2, CCN1, PCDHGA9, CD1E, TPR, ANXA8, CPT1B, GNMT, SLC22A8, LMO2, PAQR4, CAT, MEMO1, DDX52, EML1, DAZ2, ERI2, DAAM1, LDHC, NDE1, CFAP69, INS, ETV5, GDI2, CAPRIN1, OGT, MSTO1, ASS1, RARRES1, GIT2, KBTBD11, KLF6, VWA8, SUCO, ELK1, LRRFIP1, MALT1, GFRA1, COPS3, SLC68A1, FAM3A, OGFOD2, PKMYT1, KCTD12, TOMM20, HLA-DQA2, CIZ1, NSD1, FXYD5, PCLO, RNF144A, SIGLEC8, RPL18A, EDNRA, OSR2, RPL36A, ZBED8, SHOX2, UGGT1, PPFIA3, DNAH7, CD2BP2, ANKRD17, EIF3C, PDCD5, SOCS7, ZG16, CEP43, ZNF395, NEDD4L, ANKMY1, ITGA2B, TRAFD1, ARMC9, SKP1, RPL13, UQCRB, TTLL5, ZNF20, NDUFA2, JAG1, SULT1A1, H2BC17, ELP1, SYNJ2, TBC1D17, EIF3CL, PIGL, GALK1, SEC14L4, SPATA20, CD4, LIMS3, HEATR6, TSC2, RPS29, BDKRB2, SERBP1, DR1, INHBE, RPS9, MARCHF1, MAZ, ASPH, ASCL1, TRPC4, NTRK3, H2AC13, FUT9, VAPB, MACROH2A1, HEBP2, GALNT14, BCAS1, TOP1, GFI1B, CSH2, PPP4R3A, COL10A1, LSM8, MAN2A2, PCDHGA11, SLA, CSDE1, CHIA

Column: mmc2.xlsx-Sheet4-Unnamed_6
Genes (13): ZZEF1, MYO6, RPL22, GOLGB1, DHX29, SERPINB9, CENPF, FZR1, TMX4, UBE3A, RNF40, PCDH11Y, CORO1B

Column: mmc2.xlsx-Sheet4-Gene_names
Genes (12): MYO6, RNF40, CORO1B, SERPINB9, TMX4, DHX29, ZZEF1, FZR1, RPL22, GOLGB1, UBE3A, CENPF

Column: mmc2.xlsx-top_100_features-GSE5847
Genes (69): JAK3, NF2, SEC61A1, GPR137, GBX2, HERPUD1, CNPY2, NBAS, SEMA3F, IDH3A, GDNF, HOMER2, IFT27, HMGCS1, USP9X, GCAT, PAK1, SF3A1, AGAP2, KDM6A, ZFPL1, SH3PXD2A, TPPP, SLIT1, ASCL2, SLCO1B3, CYB5B, DNAJC4, NDUFA1, CRELD1, GOLGB1, PSMB1, RNF103, COPB1, TUBB1, YIPF6, RAB26, YIPF2, ZBTB7A, MAGED2, FKBP2, ZBED1, ATP2A3, SLC24A1, ABHD10, DNAJB9, POLR2L, RAB11A, SRP72, WDCP, TEX261, UFL1, CSNK1D, KRT24, ZFX, SIGLEC8, LMAN1L, AMACR, BLNK, KLRC3, RPL37, THUMPD1, TWF1, ATP5MC2, ATG13, ANKMY1, THRA, KDM8, MOCS2

Column: mmc2.xlsx-top_100_features-GSE45581
Genes (59): ADCY6, CCDC71, DUSP1, RPA4, HBA1, TEAD3, ADGRF5, MOB1A, ACVRL1, SNX18, CCDC66, SYNE3, NOTCH4, DHRS1, VWF, HBB, TMX4, WDR33, PTTG1IP, SH3KBP1, KRT1, ERF, HMBOX1, ETV3, CD86, SETD5, LRRC2, HBA2, PLCB2, ZCCHC13, PPM1F, CDH5, CSRNP1, COX17, MREG, PCDH17, FAT2, SCN9A, TBXA2R, MTHFSD, VPS18, SEPTIN6, FOS, DAB2, FAM193B, APLNR, GRK4, MED17, HECW1, GPSM3, MTG2, ASGR1, RBM22, DCP1B, CABP7, EPHB1, PPP6R1, DPYSL4, CENPT

Column: mmc2.xlsx-top_100_features-GSE22597
Genes (85): HCFC1R1, GATAD1, EIF3F, SRP72, RARRES1, H2AJ, DMP1, SH3GLB1, RBKS, SCIN, CNGB1, ZFP36L2, UBN1, ARHGAP26, RPL13, MSX2, SYNRG, SPTB, FXYD5, TRIM33, SEPTIN8, NFIC, ARID3A, DZIP3, ZNF669, ZHX3, RPL22, HGD, CLTA, ADPRM, CGA, CCL2, ESR1, WNT4, SOX30, CCN4, NPIPB15, PALMD, TRIB2, BRMS1, BMP4, PRX, CAMKK2, INHBE, TRIM36, RRAS2, MBD2, PDE4DIP, GPR107, GFRA1, ADAM28, ADI1, FGFR1, NAA60, SYNJ2, PAFAH1B1, BNIP1, NRCAM, USP7, MYT1, NPIPB6, PKP4, NECAB3, HEATR6, ABLIM1, OPN3, XPC, ATRNL1, EPB41L1, KLF6, HERC4, OTUB2, RGS1, SARS1, MAFB, C5orf15, SWAP70, ANXA9, KLHL24, MAP3K5, CEND1, CAT, PABPC4, G3BP2, KBTBD11
